Gene lists read by software from the paper's tables and supplementary files (Rummagene). Names were converted to human gene symbols, whatever the organism studied; row order is not kept.

Genes (12): ATM, BARD1, BLM, BRIP1, CHEK2, FANCM, NF1, PALB2, RAD50, RAD51C, RAD51D, RECQL
Column: 41523_2020_Article_163.nxml--Disease_DB; 41523_2020_Article_163.nxml--Variant; 41523_2020_Article_163.nxml--Gene
Caption: the 47 breast carcinomas were available for targeted re-sequencing (Supplementary Methods, Tables 4 and **5**)  Summary of loss of heterozygosity and additional somatic truncating mutations detected in genesPALB2ATMRAD51DBARD1BRIP1RAD51CNF1BLMFANCMRAD50CHEK2RECQLTotal

Paper: PMC7293299
